Paper: PMC7962409
Source: Rummagene, which extracts columns of genes from supplementary tables. Genes are given as human symbols even where the study used another organism, and not in the table's order.

Column: Table_2.docx-0-Unnamed_0
Caption: As shown in **Supplemental Table 2**  Click here for additional data file
Genes (11): AKT1 APC BRAF FBXW7 HRAS KRAS NRAS PIK3CA PTEN SMAD4 TP53
